Paper: PMC12015307
Gene lists read by software from the paper's tables and supplementary files (Rummagene). Names were converted to human gene symbols, whatever the organism studied; row order is not kept.

Column: 41467_2025_59090_MOESM3_ESM.xls-Samples_Report_IP-MS-Unnamed_3
Genes (1486): ATP5PD CCT7 HUWE1 SNRPA LMAN2 SLC25A22 ITPR3 PLCD3 COG2 EIF6 GPD2 MTX1 EIF5B PPP1R7 MISP IRF2BP2 EFTUD2 PRPF6 SAMM50 IQGAP2 PRKCSH KRT24 ARVCF NELFB EIF4G1 MARK2 ETFB HMGA1 NSUN5 POLDIP3 MAT2A USP10 ATP5F1C SGSM3 HERC2 CUL1 GNAQ RPS15 ERGIC1 DKC1 UTP18 GTF2I TRPS1 MYH9 DEK ARF6 ARL1 SLC25A5 TUFM SRRM2 BCAP31 DNAJA2 RRAS2 BCAM ACADVL RBM47 POLD1 EPRS1 SYMPK MATR3 SSR3 ITGA2 ABHD10 SMC3 VASP HDGF COL17A1 ETFA ECH1 SLC25A6 RAB25 SSBP1 CPT1A TCP1 TOMM70 PDIA6 SURF4 RBM26 HSPA4 SEC22B GALE ATP1B1 ARPC4 EZR COPB1 SVIL HSPB1 RNPEP NPEPPS MRPL15 SUB1 STAU2 MGLL FBL RSL1D1 SMARCC2 TRIM28 TMCO1 FASN TJP3 SLC27A2 VAPA SPR S100A6 CLTC SERPINH1 IDH3A CLPX UPF1 ARL8B DHX30 RUSF1 ACTG1 COQ9 LPCAT4 NDUFV1 PIGT ATP5MF FH GUSB MRPL48 RALY HEXA HSPG2 CLTA YES1 SDC4 CDK12 STXBP2 GOT2 MPRIP KHDRBS1 RPL8 PCBP1 RALGAPB CPNE1 NIT2 HCFC1 ALDH7A1 ARHGAP21 COPG1 SSRP1 ALDOA CNP RPS28 CCAR1 RARS1 EPHA2 CUL4B MRPS11 NQO1 EWSR1 CNOT12 NASP USO1 CKB UGT1A10 XRCC1 RCN2 MRPS26 GTF2H1 ACADM GORASP2 NSDHL HADHB STRBP QARS1 CSE1L PKM MYO5B EPS15 GMDS RAB1B DAP3 PFN1 NUFIP2 RPSA CSNK2A1 TMEM33 BCCIP U2AF1 PSIP1 CAP1 RPN1 TP53I11 EDC4 CISD2 MRPL37 WASHC5 H2BC14 MAVS ACTBL2 MICOS13 SLITRK6 DNM1L PPP2R1A MCM3 FARSA RPL7 HNRNPH3 EIF2S1 TIMM44 AFG3L2 GRPEL1 PC RBM14 PSMD14 AP3B1 ADRM1 IARS2 ARPC1B INF2 CANX WAPL TSLIG3B LPCAT1 CYB5R3 NDUFAF7 SMAD3 CCT4 RDH11 EIF3J PNKP ECHS1 TLN1 RPS2 ACBD5 SRSF1 UBR5 PEX11B MYH14 RDH13 KRT9 RPL21 ARMCX3 RPLP0 TPM3 D2HGDH TMED4 PRDX5 LARP1 RBMX POR HP1BP3 STK39 LIME1 FUBP1 ESYT1 SAE1 GNB2 NUSAP1 RBM33 TRMT10C BCKDHA ATP5PB PGK1 MYO5C SCP2 ALDH4A1 PRPF8 RO60 VPS33A EEF2 MCM6 HSP90AA1 LAMP1 SDF4 RREB1 PYCR1 AK3 VIL1 TAX1BP1 SGPL1 MRPS22 ATP2A2 YTHDF2 RAVER1 ELAVL1 ERP44 PITRM1 FAHD1 HACL2 PLEKHA6 SEC61B SF1 SLC1A5 FAM120A DPP4 PA2G4 TOMM40 CDK11A SUCLG1 ACSL4 ERMP1 PLEC ACSS1 TSLIG3A RNMT ATAD3A GPI ACAT1 CA9 KPNB1 ABCD1 RPS3 MRPS30 RPS24 SET LYZ GIGYF2 F11R RPL18A IGF2BP2 SARS1 ACTR2 FAF2 BAG2 PKP4 SRPRA CAST EIF4A1 IQGAP1 SEC23A CD55 NDUFS1 CTBP1 H1-3 SEPTIN9 ANP32A RTCB IDH2 CROCC USP7 NHSL3 TXNRD2 ROCK2 MYDGF DBN1 RPL14 DSG2 H2AJ SDHC EIF3H BAIAP2L1 EEF1E1 PLXNB2 HNRNPH1 RTRAF COPS3 SRPK2 EEF1A2 RPL27 STAT1 GPRC5A HSPA5 HSPH1 RPL26 EMD EPB41L2 MIPEP HPDL CAPZA1 TARBP2 ATP6V0D1 PRMT5 EPS15L1 RPL36A DDX42 UQCRC1 EIF4B H4C1 TOP1 CCT3 UGGT1 RPL22 OGDH SEC11A PTGES2 LDHB OCIAD1 SSR1 RTN4 LIG3 MED12 RPL4 NCBP1 SAMD1 NDUFA10 GTPBP6 KRT13 SOD2 RPL7A PPIB DNAJC13 ATP2B1 PSMB6 CCT8 ATP6V0A1 RAB6A AGO2 AARS2 RPL19 RPL5 NUMB SNX9 CENPE XPNPEP1 SIGIRR RPL3 MAOA PRKDC DRG1 GTPBP4 TTN DBT KTN1 ALDH3A2 SLC3A2 PCNA CD59 HDAC1 ME2 DDX17 MTHFD1 MRPS35 UFL1 RFC3 PRRC2A MCCC1 FNBP4 MAN1B1 PSMA7 IMMT RAD50 YBX1 GRB7 MRPS34 GDI2 TJP2 SRSF3 TST RPL10 EPHB4 SCCPDH PLOD3 NUP93 PYGB WRNIP1 ACTN4 PDP1 L2HGDH PDCD6 EEF1A1 HNRNPA0 THUMPD1 GARS1 PLEKHA5 SUMO2 SEC31A YWHAB PLCB3 KHSRP TRIM29 CALCOCO1 NIPSNAP1 HNRNPF FXR2 DHX15 KDM3B MRPL53 HLA-A AP1B1 SCRIB AARS1 CDKN2AIP DLAT ZFP91 HMGN2 PCCA AGFG1 SND1 LOC102724023 ADD1 STIP1 ANXA5 VDAC3 HNRNPK HNRNPUL1 TMED7 SUN2 AFDN AIMP1 CLIC1 MYH10 SRRT PPA2 ATP5F1B PROM1 FLAD1 CASC3 SLC25A12 SEPTIN2 TNPO1 SLC7A5 BCAS1 EPCAM ANXA1 PRDX6 FLII TCOF1 EPB41L1 DDX18 SMPDL3B SMC1A PPL PKP2 COQ8A STAU1 RAI14 SART1 RPS16 HNF1B YWHAZ ABCC3 GCN1 LRRFIP1 CDK9 ARPC1A NUCLEOLIN SUCLA2 LGALS9 ACSL3 ATP5ME MRPL19 RNH1 UPF3B API5 RAB11A CAPN1 SF3B2 PRDX2 CALR RACK1 PPP1R9B CLINT1 HSPD1 TRIP12 PSMD7 HKDC1 PDHX RELCH HNRNPA2B1 GALNT3 ILKAP TPRN CCDC47 RAB14 ACOT9 PGRMC2 RPS12 PSMD5 LMNA PEX14 CLMN TMOD3 RPL23 CHD4 CYCS TSPAN8 ARHGEF1 MCM2 MYL6 SF3A1 MARCKS RPS26 SDHB ACAA2 KIAA1217 EDC3 HACD3 ADAM10 KIF5B TWF1 DPP7 MRE11 MUC5AC MCM5 EIF4A2 C1QBP POLDIP2 DIDO1 GLUD1 MBOAT7 ARPC5 HNRNPH2 LAMA3 NCEH1 AIMP2 RPL37A CPT2 LACTB2 CARS1 PCID2 EIF2A CTSA BSG KRT16 HIBADH ATXN2L ETV6 SEL1L PLS3 CEACAM5 SREBF1 CYC1 TMPO ARHGEF2 NDUFA12 SNRPE PCYT1A POLR2B TSFM OTUB1 RBM6 DSP DYNC1H1 LGALS3BP RPL6 ACTR1A RBM15 MRPS2 NDUFA13 ACLY TPM4 ATP6V1A CTBP2 PSMD1 ARF4 GNAI1 HNRNPAB LMAN1 COMT SLC25A13 PEX16 SART3 MICAL2 ADARB1 PTRH2 NPM1 TNKS BDH1 YTHDF1 ATP5PO CHLSN MRPL21 SLC25A3 ADAR VCL NIBAN2 PCLO GAK THRAP3 G3BP1 LEMD2 WDR1 MDH2 DDX54 MYO1C RPL27A YWHAE HK1 NUP155 TUBB DNPEP RPS11 AIFM1 SPRYD4 TMED10 HADHA DHX36 LYAR UGP2 SERBP1 NME2 PDIA4 NOMO1 ZC3H4 RPS3A APOOL MIA3 TACSTD2 DDB1 REPS1 ALYREF BCS1L DNAJB11 CBX8 POFUT1 NMT1 TOP2B NFAT5 SFN TGOLN2 SAMD9 ITGB1 HSPA1A MRPS9 ECI1 COX4I1 SRSF6 DDX41 GFPT1 CRYZ KRT19 RMDN3 ANXA9 SQSTM1 RAB21 KRT10 AFF4 SEC61A1 LAMB3 UNC45A EIF3B ACBD3 ACSF2 PGAM5 MTCH2 RPL15 GTF3C1 CAPRIN1 MCM4 ZKSCAN1 SFPQ CUL3 CMAS TRIM25 G6PD MRPL44 FEN1 RBM12 RBBP4 IVD GANAB ERCC2 WDR82 SNRPA1 DDX39B SACK1B LARS1 CAPZB XRCC6 PSMC5 MLEC MYL12B GNAI3 EPHX1 DDX6 HINT2 SPTAN1 LGALS4 LAD1 PURB ACTR3 KRT1 ARF1 PDHB ZC3H15 TPR EPS8 GNG12 RAD21 RHOT2 H1-2 OPA1 NANS KRT18 CHDH ATL3 SRP68 MACROD1 NHS CTNNB1 DECR1 PABPN1 AQR RPL30 SYNCRIP LYPLA1 HSPA9 SEPTIN11 ZC3H11A SHMT2 ABCF1 PLGRKT ZC3HAV1 SNRNP200 PCBP2 VPS16 CD44 IDH3G NLN EEF1D AK2 HYOU1 JUP RRP12 DSC2 UQCRFS1 AHCY MRPL4 SLAIN2 PURA EIF2S2 MYO6 LRPPRC NCKAP1 KRT2 ARPC2 PSAT1 PDCD6IP SMARCA4 DNAJC3 NCLN TOR4A YARS1 DLD EPB41L5 GSN MCCC2 GSTO1 NDUFA11 EPB41 HDHD3 CTSC RNF213 RCC2 GAPDH PPFIA1 POF1B MYH11 THEM6 ATP5F1A MRPL58 CS LSR PDS5B PCYOX1 PAICS CLDN3 RPL34 RFC4 SPATS2 NACA H1-5 HSP90AB1 HADH RPS14 SRC PNPT1 QSOX2 TBC1D30 LSG1 KRT7 RANGAP1 TFE3 ATP1A1 PHGDH ALB RPL13A YARS2 DLST RPL13 FCHO2 POP1 ACAA1 KARS1 FOXK1 SPTBN2 SUPV3L1 MECP2 NSF PRDX1 H1-0 EIF2S3 ABHD12 RFC1 CSNK1A1 TRAP1 PPA1 CAND1 DYNC1I2 PRKRA EEF1G RFC2 AGK PUS1 MRPL13 BCKDHB MRPL39 VTI1B NOSIP BTF3 TPP1 SNRPD2 RAN DARS2 MAP4 ABCF2 LNPEP LUC7L2 SEC16A UTRN RPS18 MGST1 FLNA RPS25 HMGB2 SACK1H KPNA6 RPL18 ACTN1 IPO5 ERO1A ILF3 RPS9 HNRNPA3 SLC25A10 FLOT1 IDH1 RAC1 ACACA PPOX CPSF7 H1-4 AKR1C3 CUX1 PSME3 RPL31 VDAC2 ANKRD26 GULP1 ANXA4 MYO18A HDGFL2 FARSB P4HB HMGB1 PPIF MRPL10 POLR3A LDHA MRPL16 CKAP4 UQCRC2 MMS19 SRRM1 MAT2B TRIM56 AP1G1 SSB CTNND1 IPO7 PSMD13 HNRNPD RBBP6 DNAJC10 AP2A2 GOLGB1 XPO1 DNAJC11 LAMP2 HNRNPA1 ACSF3 EIF3A TPI1 RPL12 RPS6 PHB1 AP2A1 CAPG PABPC1 RPS4X CPD FXR1 PSME2 PIGS KRT20 ARMC10 ERLIN2 MTOR MAIP1 HSD17B8 RPS10 RPLP2 MRPL2 PPP1R12A RPS27A EIF5A SFXN1 DHRS4 SPECC1L PTBP1 IWS1 PPP1R18 UBA2 PKP3 PPT1 CHCHD3 DHX9 AGRN ERP29 BUB3 ERBIN SRP14 MYO1B RUVBL2 WASF2 RPL9 COPB2 ATP5MG CEP170 TRMT61A ITPRID2 TXNDC5 PSMC6 CSPG4 HDLBP ELOA COPE VPS29 NHERF1 VPS35 SLC38A10 XRCC5 YWHAH PON2 DAD1 TUBB4B MT-CO2 PSMA6 LAP3 NUDT21 LMNB1 PHB2 SMCHD1 RCN1 RPL10A PAPSS1 SCARB2 CDC37 NT5E PAWR TARDBP TMED9 FDXR PRRC2B LIMA1 EEF1B2 DAB2 DHX16 FKBP4 BOP1 UBXN4 PELO TJP1 LMO7 SRP54 RPS5 HSD17B12 STARD10 LIMCH1 FUS MCM7 HMGCL DHODH PSMC4 CAPN5 EIF3L PMPCA MYO19 FCGBP AP2M1 CYB5B HNRNPC NSUN2 AKR1B10 MTDH DDX1 MOV10 GLG1 SDCBP BGN RALGAPA2 PUF60 SRP72 MYO1E MYO9B MRPS5 HEATR5B HMGCS2 SNAP23 SPTBN1 CAPZA2 PMPCB IRF2BP1 ATIC SNX33 MKI67 GOLIM4 TMEM14C HSP90B1 TPM1 TDRD3 PARK7 NME3 GMPS GSTP1 ANXA13 SLC12A2 G3BP2 HEXB PTCD3 UBA1 RBM3 SEPTIN7 PDHA1 EIF2AK2 ZFR DNMT1 DDX5 PPP1CB CDC42 NUMA1 KRT6B ACSM3 PRPF19 CCT5 ALDH1A1 MAGED2 AGPS LRRFIP2 PTGES3 TUBA1C BCL2L13 TOM1 YLPM1 ACAD8 IARS1 DARS1 MACF1 VAPB UBAP2L PUS7 SERPINA1 CFL1 LRRC59 ILF2 ESYT2 ARCN1 APMAP SUPT16H SORD LETM1 VPS45 EFNB1 TMEM43 SLC25A1 CENPV COASY GART DDX3X RPL23A DNAJC2 GNL3 HDHD5 EBNA1BP2 RPS17 RPL37 CYFIP1 RAB5C HMOX2 ACADS PSAP SNRPD3 RBM4 CPOX ELOB H1-10 MARCKSL1 THYN1 SRPRB PSMD4 FUBP3 XPO5 CTSD ALDH2 MCU HSPE1 RPA1 CNST OCIAD2 RPS15A SNTB1 RRBP1 RBM39 NUCB1 PLCB4 PABPC4 SEC24C PFKP FLNB PSMC1 DNAJB12 RHOA KRT8 CDC73 ANK3 MEPCE MRPS27 CNDP2 CAD RARS2 TARS1 MTA2 CDH1 ANP32B ST14 DDX39A SMTN EFHD2 ERLIN1 FARP1 LRRC1 ISOC2 CCT2 MPST RPS19 EXPH5 MRPL23 INTS3 EPPK1 RPS7 STAG2 CHTF18 LACTB RAB11FIP5 STIM1 CTNNA1 RBM10 TP53 DDX31 HSD17B10 MSH2 TXNRD1 TALDO1 CORO1C RPLP1 ABLIM1 RPS20 RCC1 OAT NARS1 SARS2 FLOT2 GBA1 MVP DHX37 HNRNPU MARS1 NEB COG3 ASL PRDX3 RPL35 PYCR2 BAIAP2 CEACAM1 OAS3 TBL2 SERPINB1 TNRC6B RPS8 FMR1 RAB7A DDOST PSMD3 YBX2 COPA CALM1 GRN DTX3L HIP1R HSDL2 FASTKD4 ARPC3 DST TM9SF3 SLC25A4 SIPA1L3 UGDH PICALM RETSAT SSR4 MUC2 VCP GLB1 HIBCH IGF2BP3 ACOT8 HM13 PXMP2 SPATS2L MYEF2 MYBBP1A LRATD2 LEMD3 PTMA LAMTOR1 ZGPAT PSPC1 RPL28 PIK3C2A RPS23 HNRNPL AHNAK YWHAQ AGR2 KRT17 PSMD2 GNAS RAB2A MRPL14 STT3A NFIC SFXN3 AP2B1 PSMD11 MAP7 PSPH ITGA6 ALDH1B1 NDUFS3 DDRGK1 BCAT2 DHCR24 HNRNPUL2 PRKAR2A ABHD11 TFRC STOML2 DIS3 TKT NDUFA9 PCCB MOGS ACSL5 GSTK1 LONP1 FAT1 PPIA LMTK2 CTTN RANBP2 TOP2A YWHAG PSME1 ENO1 GFM2 SCFD1 RPL11 SQOR VARS1 PDF MRPS17 TUBA1B USP5 RUVBL1 CCT6A CA12 HNRNPR GNB1 RAP1B RPS13 EIF4A3 PDS5A FAM91A1 RALB CDC5L TIMM50 TRMT6 EIF3G SRSF2 C8orf82 MSN EIF4G2 ATAD3B MRPL1 SPTLC1 SLC25A24 ARL6IP5 HNRNPM SEC23B DHCR7 ANXA2 RPN2 ABCD3 ITGAV ACOT13 HSPA8 TFAM DNM2 CD9 ZC3H18 TFCP2 PDIA3 ATP6V1B1 GNAI2 MDH1 U2AF2 RPL32 MRPL22 SEC13 PARP1 GNG5 GOLGA2 DPP3 ETHE1 APEX1 MMUT IDH3B CASZ1 MYO1D ALDH18A1 MSI2 RPL17 ACO2 RPP30 ACAD9 ANXA3 RPL35A VWA8 DCXR KIF1C TARS2 SUCLG2 RPL29 MRPL11 ZNF346 CAT NONO SEPTIN10 ITGB4 ASPH KRT80 PCK2 LUZP1 SDHA SF3B1 PSMC3 SLC25A11 HSD17B4 XRN2 PRRC2C COIL EXOC4 PSMA2 EIF3CL IGF2R CCAR2 NOP2 SCAF8 PDLIM5 DDX21 EHD1 MTHFD1L VDAC1 ADD3 TAF15 TOE1 ADPGK CKAP5 LARP4B RPL24 CRYBG1 SMARCD2
